Paper: PMC3970211
Source: Rummagene, which extracts columns of genes from supplementary tables. Genes are given as human symbols even where the study used another organism, and not in the table's order.

Column: v1.xml-Table_1-Official_Symbol
Genes (8): PPP1R3E, BCL2, FGF5, PDCD4, ESR2, CLU, BNC2, PLAG1
